Paper: PMC13014371
Source: Rummagene, which extracts columns of genes from supplementary tables. Genes are given as human symbols even where the study used another organism, and not in the table's order.

Column: v1.xml-Table_9-Target_Symbol
Genes (101): ATF5 SESN3 ADAMTS1 TUBB3 L1CAM OTUB1 RNF126 OLFM4 RAD9A ADAM10 EZH2 PLAG1 SIRT6 SALL4 CLDN1 RAD51B NAMPT DUSP6 ZIC2 METTL3 FZD7 CAV1 CSF1 HOXB13 IBSP CEMIP CXCR1 MYH9 MUC1 TLE1 FASN LGALS8 NRF1 ID1 IQGAP1 SUCLA2 CCDC178 SOX4 BUB1B CTNND1 KLF12 LIX1L CNTN1 PRDX4 ASS1 UBE2C PCMT1 DGAT2 ESM1 CDCP1 IL1RAP CRABP2 KHK ANGPTL4 TGFB1 USP11 HMMR NOTCH3 ATF4 SPINK1 IGFBP3 BMI1 SRGN GRHL2 ME1 PAX8 ENO2 TRAF6 PRKCQ HRC FOSL1 NR1D1 NQO1 MNX1 GLUD1 HK2 TCF7L2 CHI3L1 CEACAM5 SESN2 KLF4 TDO2 DHODH ATF2 SOD2 MUC13 PTK6 PLK4 CXCL8 FOXC2 LAMTOR5 SKP2 APLNR CRYAB CPT1A SDCBP PDGFB BCAR1 TNC SPP1 APOBEC3G

Column: v1.xml-Table_10-Targets
Genes (33): BCAR1 KLF4 NQO1 FOSL1 FASN SIRT6 SOX4 ANGPTL4 MUC1 POU3F2 SPP1 CPT1A TRAF6 PLK4 SALL4 CLDN1 ADAM10 TCF7L2 ENO2 SKP2 METTL3 ATF2 UBE2C CHI3L1 EZH2 ASS1 CEACAM5 IQGAP1 CSF1 BMI1 BUB1B HMMR ATF4
